Source: Rummagene, which extracts columns of genes from supplementary tables. Genes are given as human symbols even where the study used another organism, and not in the table's order.

Genes (5): MDC1, PPA2, CCND1, SOD3, NCF1
Column: 13046_2025_Article_3486.nxml-Table_1-Gene

Paper: PMC12302472
